Gene lists read by software from the paper's tables and supplementary files (Rummagene). Names were converted to human gene symbols, whatever the organism studied; row order is not kept.

Genes (456): RTKN, GLG1, RPS27, HSPA1A, PRPF19, POLM, LAMP1, RRAS2, SLC25A5, TRIM28, EPRS1, PIGR, HNRNPA0, PPP1R9B, POLR2C, POLR2B, CACNA2D1, DBN1, RBMX, DYRK1A, TARDBP, G3BP1, SMARCE1, GIGYF1, VDAC1, TIMM50, SFTPB, RPSA2, SLC25A13, MYO1B, HAL, DYNC1I2, PIK3C2A, MYL12B, NCOA1, DDX1, HSPA8, S100A8, ITPRID2, SSBP1, NPM1, CALD1, HRNR, EPB41L3, FLII, RAVER1, RPS10-NUDT3, S100A7, RAB11FIP1, MAP3K7, RPS18, PIP, SPRR2D, INF2, ARG1, RPN1, GTPBP3, LZTS2, ORM2, PTPN13, GSN, AGPS, MTA2, EIF3CL, RFC2, RPS4X, HNRNPA2B1, TCF3, TBL1X, UPF1, CTSD, CALM2, KLHL7, CRTC2, UBA52, LIMA1, EFR3A, HSPD1, PKM, FAM120A, MARCKS, APOD, SPRR2A, IRS4, EIF3C, AZGP1, CCDC102A, ATP2B1, ARHGEF1, DDX5, EEF1A1, ATP2B4, LGALS7, LRCH3, ANXA11, LYZ, IGF2BP3, CRTC1, MRTFA, TUBB6, GTF2I, EIF3D, NTPCR, AMY1B, ZFP36L2, PDS5A, TF, EFR3B, KCTD3, MTA1, OSBPL8, VIM, CNOT4, CLINT1, CSTA, RBM14, EMD, TAB1, SPECC1L, TRIM24, CTTNBP2NL, TIMM44, PRDX1, CPNE3, TUBGCP3, RPS3, TGM3, IRAK1, SIK3, DNAJA1, GNB2, MYO1E, LRCH2, HYCC1, SERPINA3, CTNNA1, SCYL2, DLAT, TUBB4B, SMG7, SBSN, HBB, LDHB, PARP1, MYBL2, GATAD2B, DDX20, ATP1A1, S100A14, CTNNB1, RADX, WAPL, PAG1, C1orf35, HSPB1, RBM10, ADD3, TAF15, EIF3I, CCT8, SLC25A11, SRSF1, SALL2, RAP2B, CAMSAP2, KIF5B, SF3B3, ENO1, VASP, CAPZB, ANXA2, ARPC2, GTF2F1, RPL23, EIF3B, A2M, CPSF7, LCN2, ALB, HSPA1B, LARP4B, RPLP0, ZCCHC3, KLC2, RPS27A, ATP5F1B, ZC3HAV1, RCOR1, SRSF4, KLC1, SRSF6, HNRNPC, RPSA, PSMB5, PHLDB2, ZG16B, TCF12, TGM1, PGAM5, FHL1, SERPINA12, RTCB, AIFM1, DDOST, DSG1, LONP1, CDSN, CLPX, KPRP, TJP2, MYH10, HSP90AB1, PALM, CALM1, SFTPA2, PCBP2, LYN, RPL38, DDX17, CCDC85C, P3H4, TUBG1, YES1, RPS23, H4C1, MYL12A, SLU7, UBC, AGK, HBA1, ANXA1, EPX, PSMA7, IMMT, NONO, PUF60, RBM5, HADHA, ACTG1, KLC4, CEP170, EIF4ENIF1, CAT, PPP3CB, POLD3, ARNT, CTPS1, CALM3, NUCLEOLIN, EIF3G, PABPC1, CDC42, AKAP8, DSP, HNRNPUL1, HSP90AA1, ANKHD1, EPHA2, LACTB, RPL22, WDR6, KDM1A, DHX15, MTFR1, DEFA3, PPFIA1, JUP, RPS10, SPRR2B, RAN, LUC7L2, BCR, HNRNPM, EFTUD2, CNTN1, TRIM32, DDX42, PTCD3, MPO, PJA1, SMC4, FXR2, CHCHD3, SFTPA1, SPRR2E, PPP1R12A, MAGED1, LOC102723407, WDR5, MYO1C, P3H3, RAD18, ESS2, FLOT1, LARP1, GNAI3, MCM7, DYRK1B, CD59, MYO5A, MYO1D, ORM1, S100A9, GIGYF2, PKN2, MRE11, CLTC, SERPINA1, FIP1L1, UBR5, SMC2, EIF4E2, BLMH, SRSF3, HSPA5, C3, HNRNPU, HAUS6, ERLIN2, GGCT, HSPA9, GNAI2, HP, MTFR1L, TP53, LTF, AMY1A, RPS3A, BPIFA1, FLG, HADHB, RPL8, ACTR3, DEFA1, GEMIN5, SPECC1, DSG2, LTV1, HNRNPH1, ANKRD17, SERPINB12, XPOT, NCOR1, SMN1, RPS16, EPB41, GNB1, NSUN2, TOR1AIP1, RPL5, MRPS23, SYNCRIP, SERPINB3, SEC13, DOCK7, OBI1, DSC1, PIK3R2, MYLK2, AMY1C, ADD1, VAC14, YTHDF1, PSMB1, FLG2, CRTC3, CD109, UBB, PRDX2, SART1, RUVBL1, SMPDL3B, ZC3H11A, SERPING1, SRRM2, DDX3X, ACTR2, SPRR2G, CLIC1, OSBPL3, P4HA1, IGF2BP1, ATP5F1A, PUM1, FABP5, DLST, UBAP2L, STRN3, HNRNPK, CAPZA1, PRSS3, CPSF6, EPB41L2, CASP14, OSBPL11, HNRNPF, DDX41, GAPDH, EEF1G, MPRIP, SVIL, SNAP23, CTNND1, HNRNPA1, YTHDF3, MATR3, DCD, RAF1, MYL6, PRRC2C, MCM6, LMO7, ZC3H14, PRNP, ARPC5, SMN2, NUP54, MASTL, DNAJB1, AMOT, KHSRP, GOLGA2, GARRE1, STK3, TFRC, ACTB, PRPF31, FLOT2, YBX3, YTHDF2, BPIFB1, CKB, CAPRIN1, VAT1, DNAJA3, MTMR3, METTL3, NCOA2, HDAC2, DHX9, MYH9, RNASE3, TPI1, RBBP4, RAI14, RPL11, CD55, TUBB, SAMM50, SSB, SLC25A3, RPS14, PRPF6, GSDMA, IGF2BP2, CORO1C
Column: 41420_2024_2057_MOESM4_ESM.xlsx-Rep2_G5_1287-1508-Name

Genes (72): MYH10, LOC100653049, GEMIN5, APOD, MYO1E, RPL5, PPP3CA, DSG2, HRNR, DSC1, MYL12B, NTPCR, ACTG1, DSP, ARPC4, JUP, CALM1, RPL24, ALB, DCD, ACTR3, S100A8, TUBA1C, MYH9, TUBA1B, MYO1B, PSMD3, HSPA8, EEF1A1, MYL6, PRSS3, H4C1, ARG1, CASP14, ARPC4-TTLL3, AMOT, ACTB, RPS14, HSPA1A, HSPD1, CAPZB, TPM3, FLG2, CTSD, S100A9, HSPA1B, SERPINB3, TUBA1A, RPS3A, IRS4, GGCT, RPS18, DEFA1, TGM3, HSP90AB1, HSPA9, RPL23, SERPINB12, CALM2, VIM, LIMA1, CLPX, RPS3, DEFA3, MYL12A, GNAS, RPS16, ENAH, ANXA2, SERPINB4, CALM3, DSG1
Column: 41420_2024_2057_MOESM4_ESM.xlsx-Rep3_G5_1287-1508-Name

Genes (159): DSG1, CEP170, FXR2, CALM3, RFC3, LUC7L2, RPL11, IRS4, RPS2, RPL26, ANXA1, DHX30, EEF1A1, BAG2, CSTA, TGM3, KLC2, SERPINB3, DSP, HNRNPM, VIM, DHX36, HNRNPA3, CCT3, RPLP0, CTSD, GIGYF2, TRIM28, SRSF6, U2AF1, YBX1, RAVER1, CALM1, RPS23, HSPA1B, CAPRIN1, PRSS3, CAT, YWHAZ, RPS20, PABPC1, PIP, MYLK2, RPS8, MOV10, SNRPB2, PPP3CA, HRNR, RPL4, AZGP1, SMG7, ILF2, LOC102724594, RPL18A, JUP, RPS19, ZC3HAV1, HNRNPK, CCT4, CAMK2D, IGF2BP1, PUF60, SYNCRIP, MATR3, TRIM24, RPL8, SRSF1, HSPD1, HSPA8, IGF2BP3, UBB, SNAP47, RPS14, RPS9, ATP2B1, HP, NTPCR, CCT2, NVL, RPS3A, DDX20, RPS3, YBX3, PUM1, ALB, DDX41, TUBB, SF3B1, MTMR3, PABPC4, PRRC2C, CLPX, CCT5, SF3B3, FXR1, TNRC6A, DSC1, SMC3, HSPA5, HSPA1A, FAM120A, NUFIP2, DHX9, DIS3, ENAH, FLG2, STAU2, RBM25, RPL7, DHX15, RPL5, TF, HNRNPH1, TCP1, NUCLEOLIN, MTFR1L, UBR5, RPL31, RPL12, KIF5B, CALM2, SUB1, YTHDF2, DCD, CASP14, HSP90AB1, COL1A1, GEMIN5, DDX17, RPL23A, HNRNPA1, ENO1, CCT7, CCT6A, KPRP, CCT8, RPL28, RPS27A, YTHDF3, AMOT, RPS16, GAPDH, IGF2BP2, AIFM1, ELAVL1, HSPA9, TARDBP, UBC, DDX5, G3BP1, ZCCHC3, ATXN2L, LRPPRC, UPF1, CCHCR1, RPL7A, RPL23, RPL30, RPL10
Column: 41420_2024_2057_MOESM4_ESM.xlsx-OVERLAPS-G51-739

Genes (340): RBBP4, STAU1, SPICE1, HBB, ALB, SMC4, GATAD2B, IGF2BP3, LRCH3, AZGP1, UBAP2L, MTREX, CNOT4, VASP, MTMR3, MAP7D1, ACTB, YTHDF2, SERBP1, EIF4G1, ATXN2L, SLC25A5, RBM39, RTCB, PIGR, EPRS1, DSC1, PIP, NVL, MOV10, CTSD, RPS2, CKAP2, CTNND1, ABCE1, FLG2, DSG1, CCT3, LONP1, S100A8, GEMIN8, YBX3, P4HA1, GTF2F1, RPS8, GEMIN2, HNRNPA1, KIF5B, CEP170, MTFR1L, RBM14, CASP14, PRKRA, TARDBP, TIMM50, AMOT, FUS, SYNCRIP, HSPA1B, RPS4X, PCBP1, RPL22, DNAJA3, PABPC4, RPL30, LRPPRC, FUBP3, XRN2, P3H3, KLC1, PGAM5, PPP3CA, SBSN, RPL18A, CALM3, RPL4, FLG, SF3B2, OBI1, MYLK2, ZCCHC3, DDX5, BYSL, DDX21, PRPF31, JUP, PPFIBP1, GTPBP4, RPL12, RPS20, CLTC, RPL23, DNAJA2, GARRE1, S100A9, CALM1, PRDX1, HNRNPUL1, FABP5, RPS6, PES1, YTHDF3, RPS16, GIGYF2, LUC7L2, PRPF4, RPS10, SCYL2, SECISBP2, RBM17, TUBB, DDX41, HRNR, DDX3X, MOGS, DSP, GOLGA3, DHX9, CAT, ANKRD17, SSB, ILF2, CPSF7, HP, RPL7, H4C1, LTF, MPHOSPH9, PSMC5, RPS3A, S100A7, RPL10, EXOSC5, CDK9, ANXA2, YTHDF1, DDB1, LOC102723407, ITPKC, EEF1D, KHSRP, ESS2, ELOB, SMC2, RPS27A, RBMX, RPS19, NUCLEOLIN, GTF2I, HNRNPC, RPL17-C18orf32, EXOSC7, TF, UPF1, SF3B3, DNAJA1, FKBP8, KCTD3, KLC4, RPL28, DRG1, EEF1A1, MSI1, ZCCHC8, HNRNPD, STRN, CPSF6, ATXN2, PIAS1, RBM10, RPS7, PSMD3, PUM1, HAUS6, DDX23, RFC2, SNRNP70, PABPC1, VIM, ALOX12B, AKAP8L, DCD, DDX20, CKAP5, TRIM32, ACTG1, GEMIN4, PRRC2C, RFC1, STRAP, CLPX, HNRNPK, IGF2BP2, PRPF19, GAPDH, HSPA5, DDX1, DHX15, TCP1, CDC5L, NCAPG2, RPL13, RPS9, NCOA2, TRIM28, RPS3, NONO, TTK, IRS4, RPL24, FAM120A, GEMIN6, DNAJB6, RPL17, AGAP3, RPL11, RPS26, PHGDH, HSP90AB1, TRA2A, U2SURP, SRSF1, DIS3, DHX36, EIF3B, RPL8, TUBG1, GGCT, HADHB, APOD, HNRNPF, RUVBL1, RPL38, KIF23, BLMH, CPNE3, RPS24, CAPRIN1, HNRNPA2B1, RPL14, STRN3, PFKM, RPS23, U2AF2, GPRASP2, PCBP2, RPL9, EXOSC9, UBR5, SALL2, HNRNPA3, PRSS3, BCR, SART1, FIP1L1, SMG7, CALM2, RPS25, RAB11FIP1, YBX1, PTCD3, DNAJB1, NUFIP2, TCF25, BPIFB1, THRAP3, DOCK7, ARHGEF2, STRN4, EXOC4, LRCH2, NCAPD3, RPLP0, TGM3, ANKHD1, ANKRD40, RPL27A, HAL, MCM7, SNRPB2, RPLP2, ENO1, MRPS23, TFRC, EIF3D, RPS18, PUF60, SF3B1, RPS11, HNRNPM, DHX30, POLR2B, CEP55, EXOSC10, CSTA, EIF4E2, EIF3CL, KDM1A, PRPF6, TUBGCP3, SERPINB12, HSP90AA1, PKM, LCN1, EIF3C, RPS5, RPS14, LARP4B, EIF4ENIF1, G3BP1, HNRNPH1, RPL18, NTPCR, SRSF3, NOM1, STAU2, IGF2BP1, ZBTB10, PFKL, MARCKS, HDAC2, CTPS1, CLINT1, ESF1, ENAH, DDX17, GEMIN5, HSPA9, ZBTB21, SEC13, ILF3, KLC2, RPSA, EFTUD2, PRPF3, MAGED1, ZFR, MATR3, RPS13, MTA2
Column: 41420_2024_2057_MOESM4_ESM.xlsx-OVERLAPS-G51-1287

Genes (249): DCD, DHX9, SNRPN, HRNR, RPL30, CALM3, GEMIN8, RPS3A, ABCD3, MRPS22, ILF2, FMR1, RPS15A, FUS, TAF15, GEMIN4, RTRAF, RPLP0, RPS26, KHSRP, SNRPB2, SNRPA, SEC61A1, HSPA1B, YTHDF1, RBMX, DAP3, LARP1, PURA, TCP1, HSPA8, PRSS3, CEP55, HNRNPF, FXR2, IRS4, HNRNPAB, RPL3, DDX20, RPL27, SNRNP70, RPL17, SYNCRIP, TIMM50, SLC25A5, DSC1, CALM2, SEMG1, IGF2BP2, P4HA1, HNRNPA1, SNRPA1, SRSF6, RPS2, CAPRIN1, ZC3HAV1, CSTA, EPRS1, EIF4E, EIF3D, TXN, MOV10, YTHDF3, AP2B1, RPS9, UBR5, TRA2B, HNRNPM, ILF3, YTHDF2, HNRNPK, PRRC2A, RPL7, UBB, LRCH2, TUBA1B, TRIM28, TUBG1, STAU1, RFC2, PRPF4, TUBB, SRSF9, RPS18, CALM1, DDX1, GEMIN2, HSPA1A, RPS14, RPS11, SF3B2, SLC25A6, RAVER1, LUC7L2, RPL26, ACTB, RPL5, LRPPRC, PABPC1, ATXN2, STRAP, H4C1, TRA2A, ALOX12B, GSDMA, OSBPL11, RAN, CASP14, IGF2BP1, CEP170, RPL11, ATP1A1, SNRPG, HNRNPH1, S100A8, GEMIN5, MRPS27, RBBP4, RPS27, MATR3, FAM120A, RPS6, SRPRB, RPL23, PABPC4, ZC3H11A, RPS27A, ANXA2, ZCCHC3, HSPA9, P3H3, AP2A1, TGM3, RPL18A, RPS19, RPL31, EFTUD2, PRRC2C, FUBP3, CPSF6, IGF2BP3, PCBP2, SERPINB12, FXR1, RPL10, DHX30, KIF5B, RBM14, DDX3X, G3BP1, PPP3CA, ENAH, FLG2, UBA52, RPL23A, CPSF7, LSM12, GGCT, MAGED1, FLG, RPL14, CAT, ALB, YBX1, TSLIG3A, DDX17, RPS25, RPL27A, YBX3, RPS3, DIS3, PCBP1, RPS13, HNRNPUL2, G3BP2, RPL22, DDX5, AZGP1, ATXN2L, PRPF6, CTSD, TARDBP, PUF60, SF3B3, MYLK2, RPL12, UBC, RPS20, DSG1, SF3B1, ELAVL1, RPS16, ERH, ACTG1, PUM1, STAU2, HNRNPC, EEF1A1, RPS8, GIGYF2, NTPCR, NUFIP2, LYZ, SRSF1, ELAVL2, SFPQ, ATP2B1, APOD, EWSR1, ABCE1, VIM, MCM7, HSP90AB1, TUBB4B, SNRPE, SRSF3, RPL4, GAPDH, AMOT, HNRNPUL1, KLC2, RBM17, CLPX, RPS23, NUDT21, UPF1, HSPD1, RPL24, PRSS2, RPSA, RPL17-C18orf32, DSP, GEMIN6, SSBP1, ATAD3A, HSPA5, SNRPD2, PRDX1, RPS7, SRSF4, JUP, RTCB, DHX15, RFC3, HNRNPU, HNRNPD, TUBB6, UBAP2L, RPS4X
Column: 41420_2024_2057_MOESM4_ESM.xlsx-OVERLAPS-G5845-1508

Genes (166): RPS4X, RPS27A, HSP90AB1, HSPA9, DCD, RPS3A, S100A9, EEF1A1, ARF4, ALDOA, PRSS1, RPS19, NCCRP1, DHX9, ILF2, P4HA1, HNRNPDL, RPS3, BLMH, ATAD3A, POTEE, RPN1, ANXA7, FLG, RPL7, HSPA2, YWHAG, TUBB, DSC3, FLG2, AMOT, RFC4, HSP90AA1, MRPS23, RPS26, CRTC3, ALOX12B, RPL22, LOC102723407, ACTB, DSG1, GAPDH, SDR9C7, PSMA7, RPS14, SLC25A6, HSPD1, PRDX2, GSDMA, HNRNPU, RPS16, TGM1, KHSRP, PHGDH, RPS20, RPL5, MCM7, PUF60, RPL12, CAT, PFKM, SBSN, ARF1, MATR3, S100A8, HSPA1A, HRNR, DDX3X, PKP1, PFKP, YWHAZ, PUM1, CLINT1, ATP2A2, PRSS2, PIP, CALM3, UBA52, ATP2B1, HSPA5, CDSN, PABPC1, NUCLEOLIN, HSPA8, CPNE3, CTPS1, DDX3Y, TUBA4A, HSPA1B, HAL, ARF3, CSTA, CALM1, TUBB3, VIM, RPS18, DSC1, LMNB1, PDHA1, SERPINB3, HSPA6, ATP5F1A, RPL13, PFKL, ANXA2, RPL31, GGCT, CALM2, RPL23, DDOST, H4C1, RAF1, RPL24, SLC25A5, ENO1, RPL27, HNRNPK, YWHAE, TIMM50, LTF, RPL14, ALB, DNAJA3, TUBA1B, TUBB6, LYZ, PRDX1, MYLK2, CTSD, NTPCR, AMY1A, CASP14, HSPB1, IGF2BP1, UBC, FABP5, DDX5, CLPX, RPN2, PPP3CB, AGK, LRPPRC, HNRNPA1L2, ATP1A1, IGLL5, PRSS3, ZG16B, HNRNPA1, UBB, RPLP0, TUBB4B, DDB1, ARG1, LCN1, DSP, ANXA11, JUP, IRS4, DDX17, PPP3CA, AZGP1, GEMIN5, ANXA6, RPL11, TGM3, SERPINB12
Column: 41420_2024_2057_MOESM4_ESM.xlsx-OVERLAPS-G5845-1508AxE

Genes (254): STRN3, SPRR2G, SERPINB3, TRIM32, VASP, MRE11, MYH10, PTCD3, ALB, LRCH2, RAN, PUF60, UBA52, TARDBP, MATR3, ANXA2, UBC, KHSRP, KDM1A, MASTL, KLC2, DDX5, TIMM50, SF3B3, RPL38, CCDC85C, POLR2B, TUBG1, ACTB, IRS4, RPS3A, MYL12A, DNAJA1, MTMR3, LARP4B, EEF1A1, ARNT, SRSF1, PRDX2, YTHDF3, NONO, RPS14, VAC14, SALL2, DHX15, RPS27, DOCK7, SPRR2A, DHX9, BPIFA1, MRPS23, APOD, JUP, DEFA3, EPRS1, PRPF19, ZG16B, GSDMA, SMC4, PSMA7, RFC2, LYZ, GARRE1, SMC2, EIF3B, CRTC3, GEMIN5, CAT, UBB, CTTNBP2NL, VAT1, S100A9, PRRC2C, HSPB1, SART1, CALM3, EIF4ENIF1, GAPDH, DNAJB1, OBI1, PABPC1, AMOT, MARCKS, ANKHD1, GATAD2B, TRIM28, RPS10, RPL24, AMY1C, P3H3, RPS4X, HSPA8, FLG2, CPSF6, CTNND1, MYL6, GTF2F1, AMY1B, LRCH3, LUC7L2, IGF2BP2, P4HA1, LIMA1, RPSA, HNRNPU, OSBPL3, TFRC, ANXA1, TGM3, CAPZB, ATP2B1, RAVER1, GGCT, CCT8, NCOA2, AZGP1, ESS2, PRSS3, SPRR2B, SEC13, IGF2BP3, PSMD3, LONP1, CPSF7, DEFA1, HDAC2, RBBP4, HBB, DSG2, DDX3X, SERPINA12, CLPX, RPS23, HNRNPF, YTHDF1, HNRNPM, SERPINB12, H4C1, RUVBL1, DSG1, RPL5, HSPA9, MYO1B, RPLP0, HRNR, HSP90AB1, DDX17, LZTS2, HNRNPUL1, PJA1, KCTD3, TF, BCR, SBSN, UBAP2L, HSPA1A, MYO1E, RPS18, FABP5, GTF2I, DCD, LTF, DSC1, YTHDF2, NTPCR, RPS3, CALM1, S100A8, MTA2, AKAP8, ARG1, P3H4, CTPS1, ARHGEF1, PIGR, KPRP, PRPF31, EIF3CL, HSPA1B, MYLK2, SSBP1, PPP3CA, HSP90AA1, ENO1, AMY1A, RPS16, PRPF6, ACTR3, ACTG1, PRDX1, HSPD1, SCYL2, HNRNPA2B1, BLMH, RPSA2, TBL1X, TIMM44, DDX1, MTFR1L, S100A7, EFTUD2, LGALS7, MTFR1, VIM, HNRNPA1, IGF2BP1, ATP5F1A, HNRNPH1, CSTA, CAPRIN1, LARP1, PKM, RPL11, TGM1, MCM7, TCF12, RPL23, HAUS6, G3BP1, LOC102723407, DYNC1I2, CASP14, MYL12B, CTSD, FLG, PUM1, ZC3HAV1, SMG7, CALM2, HSPA5, DSP, CEP170, CNOT4, SPRR2D, RBM10, MAP3K7, MAGED1, GOLGA2, UBR5, TUBGCP3, HAL, CLINT1, GIGYF2, KIF5B, RPS27A, PIP, FAM120A, MYH9, GIGYF1, ZCCHC3, EIF3C, SPRR2E, HBA1, RTCB
Column: 41420_2024_2057_MOESM4_ESM.xlsx-OVERLAPS-G51287-1508

Genes (306): CPNE1, STOML2, AMOT, RPL15, RPL5, LCN1, HNRNPA3, RFC2, PPP3CC, ALOX12B, PSMB3, DPM1, GAPDHS, PSMB2, CANX, PSMC3, LTF, SERPINA12, EEF2, RFC4, RPS19, CLINT1, HNRNPU, ASAH1, GAPDH, RPS3A, RAF1, ZBTB10, RPL21, HNRNPA2B1, DHX9, FAR1, ANXA1, DCAF7, PFKL, CASP14, PKM, S100A8, GGCT, PSMA7, TUBB2A, RPLP0, DDX42, AMY2B, YWHAB, ZG16B, RCN2, UBC, RPS25, RAB1A, RPL7, ECM1, SDR9C7, NSF, RPS6, LMNB1, DDB1, ARF4, NONO, DDOST, ANXA2, RPS11, LRPPRC, ARF3, NPEPPS, RFC5, TXN, TGM3, MCM7, BLMH, PRPF31, ARG1, DSG1, KIF5B, HRNR, EIF3B, MYL12A, GEMIN4, RBM14, HSP90AB1, IGLL5, KHSRP, ENO1, RAB35, RPS18, HSPA2, SLC25A6, TMED9, CLPX, ATP2B1, RAB8B, RPS16, AZGP1, PABPC4, YBX3, ALB, SNRPE, TIMM50, JUP, NCCRP1, DSP, YWHAQ, PABPC1, APOD, RPS4X, ALDOA, PUF60, DSC3, DSC1, RPS23, SLC25A13, ATP5F1B, PIP, TUBA1B, ACTB, MTREX, ARF1, RPL22L1, RAB8A, EEF1A1, MRPS27, ILF3, NOMO3, AGK, RPL31, RPL23, LOC102723407, HAUS6, XPOT, TIMM44, PFKP, TBK1, RPS20, SLC25A5, LYZ, CSTA, PRPF19, ACTC1, PRDX2, H4C16, SERPINB12, ATP2B4, SCYL2, DCD, ANXA6, PSMA4, HNRNPDL, PDHA1, RPL27, MPO, PRSS3, CTPS1, EMD, SERPINB3, PPP1CA, DDX3Y, MTFR1L, UBA52, ILF2, EEF1G, HSPA1A, FABP5, HNRNPM, TUBB, CYB5R3, MYL12B, RPN1, RPS26, MYL6, ATAD3A, CALM3, RPS9, RPS5, MATR3, RPL7A, SERPINB4, SF3B3, PPP3CB, MYLK2, GSDMA, SSR4, DDX20, ATP5F1A, TUBB2B, ANXA7, RPL24, SFN, HSPA9, HNRNPF, CALM1, CCT4, TFRC, PRDX1, ALDH3A2, HNRNPH2, CAT, RPL26L1, NUCLEOLIN, DDX17, RPS27A, ATP1A1, HNRNPD, RBBP4, ANXA11, RPS27, PGAM5, TUBB4B, AMY2A, NUP54, RPL11, RPL10A, EIF3D, DHX15, RPL14, DNAJA3, HSPA6, PFKM, RPL4, HSPA8, HAL, TCP1, S100A9, RPS7, ESS2, IGF2BP1, CPNE3, FLG, RPL22, TGM1, HNRNPH1, HSPD1, HNRNPA1, HNRNPC, TUBA4A, PRSS2, SLC25A3, IGLL1, PUM1, CAPN1, YWHAE, GTF2I, RPN2, MRPS23, COPA, NOMO2, RPS3, RPL26, HSPB1, FLG2, PKP1, ARL1, P4HA1, FARSA, DDX1, PRSS1, RPL23A, RPL30, NTPCR, HADHB, NPM1, CTSD, FUS, DDX3X, RPS8, POTEE, PHGDH, CDSN, TUFM, RPS27L, ACTG1, SBSN, SSBP1, RAN, DIS3, ATP2A2, RPSA, ENAH, RPS24, YWHAZ, PTCD3, SNRPD1, UBAP2L, RPS14, YWHAH, YWHAG, PSMB5, MASTL, RAVER1, TUBB3, RPL12, IRS4, HSP90AA1, EFTUD2, RPL13, ZC3HAV1, A2M, EEF1D, TUBB6, DDX5, HNRNPK, TRIM28, ABCE1, UBB, HSPA5, PIGR, PPP3CA
Column: 41420_2024_2057_MOESM4_ESM.xlsx-STATISTICS-G51-739; 41420_2024_2057_MOESM4_ESM.xlsx-STATISTICS-G5845-1508AxE

Genes (849): TCF12, PKN2, LDHA, ELOA, DDHD1, IGF2BP1, MRPS26, SRPK1, TGM1, CHERP, DSC1, CALM3, EIF3I, RPS20, G3BP1, CNOT4, RPS18, CCT4, CCT3, HBB, TBC1D2B, RAE1, ZNF281, HNRNPUL2, CEP170B, AMY1A, RPL26L1, SUGP2, SNRPE, CCDC85C, OBI1, CDK9, HSPD1, WBP11, RPS23, FBRS, PCYT1A, LCN2, DPF2, PLRG1, PRKD3, SPICE1, ATXN2, RBM39, CSNK2B, BYSL, MAGED4, BCLAF1, PPP1R12A, TRIM32, RBMS1, CPNE3, PIP, FKBP8, ANXA2, PRPF19, HNRNPF, LIMA1, TOR1AIP1, MCM10, DOCK7, UBAP2L, CDC5L, PSMD1, H2AC8, TECR, IGF2BP2, PRPF4, CHEK1, SDE2, EIF3C, RPL9, MAGED1, SVIL, MYO1B, CCDC102A, TSLIG3B, STK3, TAF2, ARHGEF1, EIF4A1, DYNLL1, BPIFA1, ANXA7, SMC2, GARRE1, SMC3, DDB1, HNRNPA1, CEP170, FLG2, PIK3C2A, PRSS2, LZTS2, RPL13A, HNRNPM, SRSF5, SEC16A, PES1, METTL3, FLG, PSMD11, H2AC11, PTPN13, KIF1B, NIFK, AKAP8L, CCT8, DSG1, RPSA2, MTDH, NCBP3, MAPKAPK5, CLASP2, DNAJA2, YTHDF1, RPS24, CLINT1, SALL2, RBM27, EIF4E, SRC, RPL7A, ACTB, RPS26, FMNL2, PRRC2A, OTUD4, MFAP1, MTREX, SERPINA12, MYL12A, ERC1, HELZ, PARP1, BOP1, NPHP3, TRIOBP, GTF3C5, PJA1, RFC1, PACS1, S100A9, SERPINB3, EIF3F, ARAF, CORO1C, LRRC59, CNBP, SNRNP200, RPL23A, EPRS1, RPL26, RPS11, H2AC7, FAM120A, C1orf35, H2AC1, SNRNP70, PRSS1, RPL18, RPL30, AMY1B, LTF, RPS15A, RARS1, RPS6, SNRPB, MID1, MRPS22, EEF1G, MAP7D1, NCOR1, AKAP8, HSD17B12, YES1, TUBGCP3, MTFR1L, SRSF2, DRG1, H2AX, GGCT, BLMH, SSBP1, MATR3, MRPS2, ILF2, CAT, MTMR1, H2AC12, SCYL2, ARNT, PAN3, VASP, OSBPL6, CEP97, MARK2, PAG1, COPA, RPSA, RPS14, RPL17-C18orf32, PUM1, TBL1XR1, EPX, MPRIP, SFTPA1, MCM2, CAPZA1, PSMC4, DHX30, TOP2A, INF2, H4C16, ZG16B, HSPA1L, DYNC1I2, HSPE1-MOB4, IRS4, ANKHD1, RPS19, PSMD3, PRPF31, FMR1, RFC2, SAMM50, NUDT21, SRSF8, PIAS1, DYNC1LI1, ZFP36L2, YTHDF2, LCN1, DDX41, CDC73, LIN28B, MYO1D, ARG1, FHL1, CACNA2D1, DHX37, POLM, EWSR1, PHF6, TRIM33, ZNF326, SRSF9, RPS5, RCN2, RBMX, RPS13, ZBTB11, ZBTB10, RTRAF, HAUS3, MYO6, HSPA9, SKP1, HAUS7, RAI14, RPS3, CEP78, SNAP47, PGAM5, RASAL2, HNRNPH2, SAMD4B, AZGP1, MYO1C, PCBP1, RPS4X, HAUS6, APOD, MRPS10, HSPA1A, RAN, RBM14, PSMC2, RPS12, GTF2F1, DHRS7B, FMC1-LUC7L2, RIOK1, U2SURP, KIF1A, NSUN2, MTHFD1, SBF1, DYNLL2, RBMS2, DBN1, PRRC2C, ZNF830, LONP1, OSBPL3, DHX36, MRPS35, CSNK2A1, GPATCH8, CAMK2G, GEMIN6, METTL16, SRPK2, KDM3B, SBSN, MRPS18B, NUCLEOLIN, MTA2, ENO1, LMO7, TIMM50, DHX15, PFDN2, TRIM24, CCT7, NVL, SF3A1, SERPINB7, S100A7, WNK1, ZFC3H1, HNRNPH1, CCT2, JUP, AGAP3, EIF4ENIF1, HIRIP3, DDX18, RPS8, MPHOSPH9, EEF1D, PIGR, MRPS27, KHSRP, STRN, ANKRD40, TP53BP2, S100A14, TKT, PDLIM7, EXOSC7, GTSE1, H2AC21, DNAJB4, NOP9, MRPS15, DSP, WDR6, FUBP3, SLC25A5, ALOX12B, MRPS23, DDX1, RPL12, MAP7D3, YBX1, HNRNPUL1, SRPRB, SNRPA, PRDX2, DDX21, RPL27, DNAJB1, RPL4, ILF3, RUVBL1, SERBP1, SART3, RRP1B, IGF2BP3, SNRPD2, UBR5, PSMD12, MED1, PFKL, STAU1, TRIM11, SSB, LARP4B, MBD3, ABT1, H2AC20, PEBP1, RPL21, SRSF3, DDOST, EXOC4, TUBB, TF, MRPS6, PRKDC, GSDMA, CTTNBP2NL, CAMK2D, HP, GSTP1, TFRC, HSP90AA1, CPSF7, HSD17B4, TGM3, MASTL, FUBP1, HNRNPK, ELAVL2, PRKRA, RPS27L, TUBB4B, RPS3A, ARHGEF18, LUZP1, EIF5B, SRSF4, RTCB, HBG2, RNASE3, RPLP0, ZNHIT2, PABPC4, RPL36A, GTF2I, GEMIN8, ARFGAP2, POLR1C, PPP1CA, VIPAS39, EIF4G1, KCTD3, PCBP2, MRPL12, HADHA, DAP3, GTF2F2, RICTOR, CNOT12, RPL23, PFDN5, ACTR3, OSBPL8, VCL, DDX23, ACTG1, UPF1, ELOB, MYH10, GTF3C3, PPFIA1, WTAP, HAUS8, MTMR3, RPS27A, ITPKC, PSMA7, SRSF1, HNRNPAB, DNAJB6, DNAJA1, IGHMBP2, NOM1, RCOR1, ATP2A2, ZCCHC8, CSNK2A3, HNRNPC, P3H4, LRCH3, RPL22, SNRPB2, P4HA1, NCCRP1, RPL36A-HNRNPH2, MRPS9, NBR1, PSMC3, RPS17, H2AC18, PFKP, SMC4, MYCBP2, SMG5, APBB1, ZC3H11A, HADHB, LARP1, CLTC, LYZ, MYO5A, OSBPL11, PRPF3, ADAR, PIK3R2, ANKRD17, H2AC25, VAT1, CTPS1, LOC102724971, DYNC2I2, PIP5K1A, SECISBP2, SNRPD1, ALYREF, KIF23, MRTFA, RPL11, GAPDH, YBX3, NTPCR, DDX20, HSP90AB1, UACA, PSMB4, ESS2, MAP4K4, HNRNPH3, SLC25A11, ATP5MF-PTCD1, FABP5, MRM3, AMY1C, SH3PXD2A, SF3B3, HLTF, U2AF2, SF1, LIMD1, KLK7, NKAP, POLR2B, RPS25, SEC13, STRAP, RPL14, CDC42BPA, RPL10, CCT5, ARHGEF2, FXR2, HAUS5, SFPQ, HBA2, RPS10, CRTC2, TUBA1B, TJP2, CAMSAP3, GRWD1, ESF1, STRN3, RPL36, RAB11FIP1, RPL5, GIGYF2, SF3B2, DEFA3, DDX42, EIF3B, TUBGCP6, DARS1, SNRPF, ADD1, TRA2A, TAB1, CEP55, SCGB1D2, LOC102723407, ATP1A1, OSBPL9, MCM7, RO60, TAF8, PSMC5, HBG1, ZNF346, CPNE1, TCP1, PRSS3, U2AF1, POLD3, RBM17, HNRNPU, XRN2, CLPX, RCL1, NAT10, DEFA1, MYLK2, HAL, LSG1, ZGPAT, ADD3, RPL7, CSTA, UTP14A, DSC3, RPL34, HNRNPDL, TUBG1, MTA1, ROCK1, DIS3, HNRNPA2B1, DDX5, CKB, ZC3HAV1, KIF2C, NCOA2, PAF1, RPL15, ELAVL1, FLII, RDH13, YTHDC2, TBL1X, PKM, MTFR1, POLD1, HSPA5, PRDX1, EPB41L5, IMMT, SERPINB12, RPS7, RPN1, SNRPG, MTFR2, EXOSC5, MRPL11, MAST1, GNL3, TCF25, TCOF1, EFTUD2, CALM1, DYNC2I1, SEC61A1, SFSWAP, KIF5B, HSPA8, RPS21, TTK, RNF10, PPFIA3, IRAK1, PNO1, CHCHD3, AGO2, LRCH2, MYO1E, RPL31, SPAG5, SF3B1, EEF2, RPLP2, XRCC5, NCAPG2, NUSAP1, CAPZB, CAPRIN1, PHF8, SUGP1, XRN1, PUF60, TXN, DSG2, ACTR2, ATXN2L, PSMA8, TCERG1, STRN4, ARL1, DNAJA3, EXOSC8, FNBP4, EIF3E, CTSD, RBM26, LACTB, RPL27A, CCT6A, KLC2, MRPS11, H2AJ, DHX9, CAPZA2, GEMIN4, SMC1A, SPATS2, MYL6, GNB2, H2AC6, PRPF6, MARCKS, RPL24, EMD, PSMA5, MYL12B, RPL13, HNRNPA3, PPP1R13L, IARS1, QARS1, TPI1, SERPINA1, S100A8, HNRNPD, UTP3, NCAPD3, ZCCHC3, RBM22, PHGDH, SRI, NOC4L, EEF1A1, HAUS4, HSPB1, EXOSC9, CPSF2, PSMA1, CLSPN, MSI2, ZNF598, CFAP410, RRP15, TRMT2A, MYH9, RADX, MOGS, ITPRID2, H2AC14, YTHDF3, PUM2, EXOSC2, SMG7, RPS9, LUC7L2, ABCE1, STIP1, RING1, NUFIP2, FLOT1, RPL22L1, NONO, TRA2B, RPS16, PABPC1, STAU2, GOLGA2, SLC25A3, ENAH, ALB, PARD3, FXR1, BAG2, RPS27, TARDBP, ARPC1B, HRNR, CKAP2, DDX3X, DDX17, CPSF6, KDM1A, RPL6, EXOSC10, FUS, NUMBL, ZBTB21, KLC4, TRIM28, LTV1, CTNND1, RPL8, DHX57, MOV10, CCAR2, RAD50, MRPS31, SCAPER, CPSF1, UPF3B, KHDRBS1, GEMIN2, SYNCRIP, TRIM4, MRPS7, IMP3, CAMSAP2, PPFIBP1, AMOT, RPL38, PPP3CA, NUDC, MOB4, AIFM1, SLC25A1, GTPBP4, RAVER1, NUP54, NACC1, LRPPRC, SRSF7, PFKM, FIP1L1, RPL28, RPAP2, PHLDB2, PSMC6, RCN1, PSMD2, RPL18A, GATAD2B, BPIFB1, ATP2B1, BCR, EIF3H, SART1, RAVER2, RPS15, GPRASP2, ZFR, KLC1, PTCD3, FHOD1, MSI1, RFC4, P3H3, DIAPH3, SFTPA2, CKAP5, CPA4, ZWINT, THRAP3, DCD, ANXA1, NSF, ZC3H15, IMP4, NAV1, GOLGA3, CD59, EIF3D, MRPL37, CHLSN, RACK1, RPL10A, MRE11, HDAC2, RBBP4, CASP14
Column: 41420_2024_2057_MOESM4_ESM.xlsx-STATISTICS-G51-1287

Genes (501): SYNCRIP, AP2A1, PABPC1, ACTG1, SRSF4, GPRASP2, TRA2B, RPL19, RPL7A, CAMSAP2, SRSF1, YWHAG, SFPQ, LTF, UPF1, MKRN2, KLC1, YTHDF1, SF3B1, NUCLEOLIN, STRAP, SRPRB, DDX1, H2BC12, TGM1, TUBA1B, UBAP2L, HSPA8, EWSR1, FABP5, H2AC21, KLC2, RPS27L, PRRC2B, GTSE1, RPS23, RARS1, RBM39, AGO2, CCT5, TOR1AIP1, TRA2A, IGLL5, HNRNPM, SNRNP70, RPL18, KHSRP, RPL15, ARAF, H2AC8, TP53, YWHAB, RPS25, PHGDH, PRSS1, ATAD3A, CLPX, EIF3D, TRIM28, RPS9, DHX15, RPS27, RTRAF, HNRNPA1, HSPA1A, CAMK2D, CLINT1, RBMS2, ZCCHC3, DES, H1-3, YTHDF3, DSG1, H3-3A, HBB, NONO, RPS3A, CASP14, RACK1, MRPS7, YWHAE, VPS4B, CPSF6, RPL35A, HNRNPH1, SMC4, H2AC7, LOC100996750, AKAP8, CCT3, RPS17, RPL24, HNRNPC, H2BC21, RPS4X, NCOR1, RPL30, EFTUD2, RFC5, RPL36A-HNRNPH2, HNRNPA3, RPS24, DDB1, LARP1, SERPINB12, YBX3, VPS4A, KIF5B, FUBP1, AMOT, LRPPRC, H2BC9, CEP170, PRRC2A, ELAVL1, GSDMA, MYLK2, PFKM, RPL10, RBBP7, GOLGA2, MRPS9, RPN1, H2AC1, FUBP3, COXFA4, RTCB, TXN, HAUS6, MRPS31, MAGED1, EMD, DHX36, SEC61B, DNAJA3, H2BC11, BAG2, BCR, NPM1, RPL12, ZC3HAV1, CPNE1, TBK1, RPS7, RPS18, RPLP0, RANGAP1, NDUFAF4, NCBP3, PABPC4, MTA2, MTMR3, GNL3, HNRNPUL2, PRPF4, KRTAP4-1, HNRNPA2B1, LRCH3, RPS10, H3C1, MAGED2, ENAH, RAD18, SF3B2, EEF1A1, UBAP2, MSI1, RPL23, THRAP3, H2AC12, P3H3, ZWINT, SRSF7, HNRNPA0, RPS3, PGAM5, H2AC14, P4HA1, LYZ, HNRNPD, CPSF1, H2AC18, SRSF3, ESS2, SBSN, RPL6, SSB, DARS1, AZGP1, YWHAQ, KPNB1, EIF3I, HSPA5, ATXN2, RBM17, FLG2, G3BP2, H2AC25, PSMA8, RPS14, MOV10, RPS27A, YWHAZ, RFC2, RAN, PPP2R1A, MRPS22, MATR3, CTNND1, DDX5, DHX30, SCYL2, RPL5, RPL13, RPL14, ZC3H11A, PPP3CA, SPRR1B, EXOSC10, RPS19, ALOX12B, MRPS6, LARP4B, EIF4ENIF1, EPRS1, HSD17B4, SNRPD2, PUM1, H2AC20, ABCE1, ABCD3, PRSS2, CEP55, JUP, FXR2, TECR, IGF2BP1, HAUS5, DNAJB6, DDX17, RPL9, ATP1A1, SLC25A6, DPM1, LSM12, PIAS1, H2BC14, ADGRL2, WDR6, H2BC13, ATP2A2, C1orf35, SRSF10, GEMIN8, ELAVL2, TUBB4B, TIMM44, H4C16, RBMS1, TCF25, CTPS1, H3C15, DIS3, DSP, MARCKS, PCBP2, PPP3CC, RCN2, RPL8, ALB, LDHA, ATP2B1, LCN1, IGF2BP3, CTSD, ACTC1, HSPA9, GAPDH, H2AC6, ZNHIT2, FLG, MRPS23, RBBP4, LARP4, GEMIN6, ZBTB10, UBR5, RPS15A, LUC7L2, CALM3, PPP3CB, GIGYF2, RBMX, CSTA, MTMR4, RAVER1, TUBB6, RPN2, ACTB, RPS16, ARG1, PUM2, H2BC3, RPS11, PRDX2, RPL7, SEC13, PURA, ACTA1, ZGPAT, HAUS3, HNRNPK, SEC61A1, H3-7, LRCH2, TRIR, RPS13, H2BC15, RPS6, AP2A2, RFC3, FARSA, ANXA2, DAP3, PCBP1, IGF2BP2, ILF2, DHX9, FIP1L1, RFC4, HNRNPF, FXR1, PSMA7, H3-5, APOD, DCD, DSC1, DDX20, MYL6B, MCM7, PRSS3, SNRPE, SSBP1, H2AJ, RPL11, UPF3B, CAT, PRPF19, MTREX, H2AX, NTPCR, RO60, EIF4A3, H3-4, RPLP2, RPL13A, PIP, H2BC12L, RPAP2, ALDOA, PIAS2, CNOT4, PFKL, CALM1, PRPF6, UBA52, SNRPG, CPSF7, DNAJA1, PUF60, S100A7, HSP90AA1, H2AC11, AP2B1, H2BC1, H2BC18, STT3A, TUBG1, U2AF2, RPS8, OBI1, NUDT21, TCF3, SRSF6, RPL36A, ATXN2L, SNRPN, SMC2, EIF4E, SERPINB3, HSP90AB1, RPL26L1, SLC25A5, RPL23A, RPL22, SLC25A13, G3BP1, S100A9, RPL10A, SAMHD1, SRI, TIMM50, ILF3, OSBPL11, TRAFD1, LONP1, FAM120A, EEF1G, CPNE3, SF3B3, XRN1, RPL27A, ATAD3B, ZNF326, DHCR7, TRIM4, NUP54, SEMG1, SRSF9, DDX3X, HNRNPUL1, YTHDF2, RPS5, DDOST, UBC, H2BC5, NUFIP2, H2BC17, VAC14, MYL6, SNRPB, ERH, TAF15, TUBB, BLMH, RPS20, FMR1, S100A8, GEMIN2, SPRR1A, PRPF3, CLSPN, HSPD1, HNRNPDL, TCP1, FUS, CDC5L, ATP2B4, STAU2, P4HA2, RPL27, SART1, UBB, SNRPA1, U2AF1, HNRNPAB, H2BC8, RPL17-C18orf32, FMC1-LUC7L2, PSMD3, TUBGCP2, RPL4, CASC3, SMG7, TARDBP, MTFR1L, SNRPB2, AIFM1, YBX1, MRPS27, HRNR, PRDX1, BCLAF1, RAF1, PFKP, RPSA, STAU1, PRRC2C, RPL18A, RPL31, RPL26, RPS26, TUBB2B, SNRPA, TUBG2, RBM14, TSLIG3A, DDX42, MRPS28, GEMIN4, NCBP1, PKP2, TCF12, CAPRIN1, TGM3, HNRNPU, GGCT, TUBB4A, FIGNL1, ARHGEF1, IRS4
Column: 41420_2024_2057_MOESM4_ESM.xlsx-STATISTICS-G5845-1508

Paper: PMC11213948 (part 2 of 2)
